Paper: PMC8464159
Source: Rummagene, which extracts columns of genes from supplementary tables. Genes are given as human symbols even where the study used another organism, and not in the table's order.

Column: 13039_2021_Article_561.nxml--Patient
Caption: of variants with benign and uncertain significance (Table 1). Two mutations at presentation, NPM1 p.W**2**  Somatic variants identified from whole exome sequencingRead depth1RB1SELE2APOBDNAH5NRAS3CFTRMUTYH4FLT3HBBLFNGMAP3K205EYSGUCY2DIDH2NPM1SLC12A1WRN6ATRXCEBPAMPSTRYR2TBXAS1VWF
Genes (23): APOB ATRX CEBPA CFTR DNAH5 EYS FLT3 GUCY2D HBB IDH2 LFNG MAP3K20 MPST MUTYH NPM1 NRAS RB1 RYR2 SELE SLC12A1 TBXAS1 VWF WRN
